Gene lists read by software from the paper's tables and supplementary files (Rummagene). Names were converted to human gene symbols, whatever the organism studied; row order is not kept.

Genes (6): CASP4, CASP6, CASP3, CASP8, CASP2, CASP10
Column: NIHMS778059-supplement-supp_tables.xlsx-caspases_Tcell_ABPP-ReDiMet-symbol
Caption: examples of cysteines that were preferentially liganded by the latter fragments (Fig. 1d and **Supplementary Table 1**)

Genes (873): ATIC, PLCG1, VARS1, HUWE1, IKBKB, BAG5, PPIA, MTR, ALDH16A1, PGAM1, NCAPD3, ARHGAP25, H2AC20, RECQL, UGP2, PDS5A, CORO7, LGALS7B, TBC1D15, PTPN11, XPOT, HAUS3, USP34, HSPB1, DDB1, SERPINB9, DNAJC7, S100A4, NFATC2, ALDH18A1, VDAC3, LRRC8A, LIME1, IDE, CLN6, SNX6, FTO, CARMIL2, RPS6KA1, PRMT1, PTPN1, KRT4, NUP153, GPX4, CYP51A1, ABCE1, TYMS, FARSB, PRDX4, HDAC1, NOL9, DDB2, TIGAR, HFE, PSME1, MCM4, ATXN10, PSMC2, PCBP2, ATP2A3, IQGAP1, SEPTIN6, C18orf32, CD74, POLD1, PEX11B, COMTD1, ATG4B, PIN1, PIK3R6, SLC25A4, SORD, HCFC1, PPAT, PPP1CA, YWHAQ, OPTN, S100A8, EIF5AL1, THOC6, GSDMD, NME2, PPP2R1A, GCLM, PPP1CB, CYFIP1, APOBEC3C, HDAC2, CORO1C, IMPDH2, ACLY, FXR1, FASN, MASTL, AKT1, SLFN5, CCT5, GPSM3, PRDX3, NUP155, BID, SRPRA, DDX17, PRPS1, DNPEP, GPX1, ARHGAP45, GSR, TTLL12, CCT2, TUBB2B, ABHD12, CAPNS1, ISG15, PSD4, RAC3, MALT1, VAV1, ANXA2, SARAF, PREP, GSTK1, CAPZA1, ACTBL2, H2BC21, HSPH1, SARS2, RASSF2, HGH1, TRAF3IP3, SEC24D, PABPC4, FOXRED1, RNF213, FUBP3, POLD2, CA5B, NISCH, RUNX3, PDIA3, MCM7, TMX1, CAMK4, RRM1, ELP2, MYO1G, HMGCS1, RPL24, MCM3, MTMR14, ITGB2, SLC25A3, RAC1, PLEKHA2, PCNA, HDHD5, TK1, DNM2, TARDBP, CBX3, RPL12, RETSAT, DSG1, AP1G2, ANXA1, HNRNPUL1, USP4, KIF22, XRN1, ATP1A1, ATP6V1A, ACAT1, FLAD1, PSME2, GFPT1, HDAC7, EDC3, HSPA8, KRT17, CARS1, NOP58, ERO1A, MTMR12, JAK3, NSUN2, C3orf38, SYNCRIP, HNRNPH1, ANKRD44, TCAF2, SPTLC1, RASGRP2, GIT1, DNAJA1, WDR1, RPS8, CDK6, HBB, YWHAZ, GSTP1, EIF2S3, ACTN4, SFPQ, STIM2, CD38, SNRPD1, ADD1, CCT4, UBR5, TUBB8, PSMD3, PPP2R5C, TMPO, NSUN5, TAP1, CCM2, KRT1, POP1, DENND1C, HLA-B, FABP5, GAK, OTUB1, HNRNPM, EEF1G, PTBP1, CHUK, HPGD, CPT1A, SND1, PSMA1, OCIAD2, PSMB10, CLIC1, RB1, HBA2, TBC1D10C, G6PD, STAT6, PRIM2, VPS18, MCCC1, DDX3X, PSMF1, ANAPC7, P4HB, COPG1, UBA52, AP1G1, PLSCR3, OGA, CCT3, KRT27, USP11, PCBP3, PPP1CC, ACAP1, RAB27A, EVL, NUP54, PFAS, LRRFIP1, DOCK11, LDHB, FBL, SEPTIN1, ECHDC1, MCM6, PRMT2IP, JUP, CASP10, GAPDH, TCP1, FPGS, PEF1, ALDH9A1, ASNS, INPP5D, ESYT1, NUDCD1, LAP3, KRT77, WDR81, PRKAR1A, HNRNPF, ANGEL2, ELAVL1, ADSS2, H2BC12L, HNRNPH2, MTA2, CS, CASP2, STAT3, HCLS1, PSMA7, PNPLA2, CST1, NIT1, RPS3A, SNX8, GSTCD, SNW1, LYZ, VPS51, TUBA4A, POLR2B, NPM1, MTAP, KRT16, AURKB, S100A9, CTU1, IRF4, EIF5A2, DHX15, SF3B3, EIF6, RPL13, TUBA1A, CASP6, WDR43, ARPC3, ACAA1, ALAD, NOSIP, NDRG1, KCMF1, CTSD, XPO5, MDN1, TOLLIP, HNRNPLL, PAICS, TRIM25, DARS1, ENO2, UBAP1, SMC2, RPS27A, TGM3, UBASH3A, OGFR, PTPRC, SPTLC2, AARS1, ARNT, LAS1L, PDK1, CPSF6, MYH9, MTHFD1, MMS19, EPRS1, MCM2, PNPLA6, TUBA8, KRT79, NARF, RPL23, NUMA1, PDCD6IP, QKI, CAPN1, SFXN1, EIF3B, KPNB1, VDAC2, HLA-C, RPS23, VDR, IAH1, GMFG, CST4, NCEH1, PRKD2, CASP8, NUP62, XRCC5, GNB2, PRPS1L1, ACTN1, TUBB, UBA1, GRK2, RPL3, PFKP, PKP1, RAB5C, RPS4X, ACACA, RACK1, SQOR, HPRT1, TRIM28, AHNAK, FDFT1, PPP2R2A, ACOT7, ESYT2, PARP15, LARP1, FKBP8, STIP1, PABPC1, ALKBH5, FN3KRP, HSPBP1, IRAK1, MDH2, PCMT1, SERPINB3, NIT2, RASAL3, KRT15, HSP90AA1, HNRNPR, TUBGCP3, PDIA6, MYL6, LDHA, MAP4, EEFSEC, NUDT16L1, DDX18, SURF4, KRT14, TKT, SATB1, ATP2A2, MLKL, RPL14, ZC3H12D, PTPN6, THEMIS, ASNSD1, PES1, VASP, PPCDC, KRT76, SHKBP1, PSMB8, CCT7, ARHGEF1, DDX5, FLII, CLTC, SERPINB12, CCAR2, MAGED2, AIP, RCSD1, SHC1, TXNDC5, RAP1B, RTN3, GIMAP5, ACAA2, ZAP70, GNB1, PDCD4, HNRNPL, MATR3, JAK1, TXNDC12, HNRNPU, ILK, ACAT2, DBNL, CCT6A, DCK, MRPL39, STK4, ARG1, SAMHD1, BTAF1, XPO7, CAT, TXNRD1, SEC16A, GPI, CHEK1, HADHB, KRT3, LCP1, PDP1, DYNLL1, RUSF1, TNPO1, OGT, RASA3, MSH2, TUBB3, PHGDH, ALB, PHF5A, NUP210, ALG11, NEK9, SKP1, RNH1, CSTF2T, IBA57, CTPS1, PPP6R1, HSPA4, PML, PRAF2, USP7, COG1, TAPBP, ASF1B, RPS12, RPL6, RRM2, SCCPDH, HSPA1B, DCXR, CYTIP, ACTA1, IMPDH1, RTN4, TELO2, KRT6A, CYB5B, PIP, INPP4A, RBM4, CAD, PRPSAP2, PRDX5, EIF4A1, RPUSD2, RUVBL1, RPL4, CPNE3, NUCLEOLIN, TCERG1, CKB, S100A7, GATAD2B, MICAL1, MBNL1, SF3B1, KRT80, TAGLN2, ATP5F1B, RAP1A, AZGP1, RANBP2, ELAC2, CDKAL1, RCC2, PMPCB, ARPC4, KRT13, SQSTM1, KDM3A, COPS4, RAN, HNRNPUL2, LUC7L2, GEMIN4, ADSL, RAB7A, NAP1L4, IFI16, NBEAL2, TRIM22, CAP1, LGALS3, GMPS, NCAPG2, SLFN11, GBP1, DDX39A, PCCA, PRRC2C, CAPN2, GFUS, KRT26, DPYSL2, CAND1, BLVRA, STAT4, MCM5, FAM120A, STAT1, GNPAT, SEC24C, BDH1, ADO, CYLD, RNPEP, PPIP5K2, LRRC59, CBR1, PFKL, COPA, PGP, RBBP7, DHRS13, NONO, HAUS4, RPS25, ALDOC, PDPK1, CASP4, GATD3, KRT10, NCAPD2, PGK1, KRT9, CYFIP2, GBP2, GLO1, ATP6V1H, RFTN1, DYNC1LI1, RPLP1, RPS6KA3, CAPZB, FLI1, AHCY, NUBP2, ZCCHC8, TYSND1, PKM, ACADVL, IARS1, WDR6, KHSRP, PGD, GCN1, MAP4K1, PSMG1, ACAD9, HELLS, RPL30, NIBAN2, DOCK10, CASP3, FLNA, PTPN7, CPNE1, RPN1, EEF2, GART, RGPD6, KRT2, SLC25A6, GNAI3, TIPRL, DENND2D, COQ8B, UBE2O, SLC25A5, PTGES2, HSD17B10, VCP, EEF1A1, GBP5, TAP2, FLG2, PLPBP, HNRNPA1, UBE2L6, PGLS, CNN2, SMG9, IL16, CORO1A, ARHGEF6, PRKRA, MSH6, NUP50, USP48, NFKB1, TUBB1, LIG1, GLOD4, CCT8, NNT, RGPD3, MGMT, ATAD3B, SCP2, DFFA, MTCH2, DNMT1, UBA7, TPI1, GSPT1, HSP90AB1, SF1, NCKAP1L, HSPD1, ANXA6, GTF3C5, PCBP1, TLN1, EIF3L, ALDOA, PRXL2B, RPL21, TRMT2A, ASH2L, TRIP13, SEPTIN9, PARP10, NUDC, NT5DC1, NEFH, KRT5, PPA1, IREB2, HDHD2, OLA1, PSMD14, DOCK2, SELENOO, UNC13D, ACTB, NCAPG, SERPINB1, VIM, RPS3, MPG, PC, ISG20, ARHGAP30, COMT, TFRC, CEPT1, LCK, DOCK8, NASP, CIAPIN1, NACC1, ILF3, ENDOD1, CDS2, ACTR2, DSP, GGA2, TXNDC15, ARHGAP9, PITRM1, H4C16, ELMO1, GNAI2, THEM6, PFN1, MAT2A, APOL3, PDE3B, RPL15, HNRNPA1L2, PYCR2, NUP93, DENND4C, HNRNPD, ANP32B, LGALS1, DFFB, NPEPPS, SLC3A2, ESD, FERMT3, STING1, KIF2C, DOK2, UBC, CELF2, GSDME, NIBAN1, LIX1L, BCAS3, PPIP5K1, KEAP1, DNM1L, DDX39B, CIP2A, DDX24, CDC37, HMOX2, ACTR3, IPO5, TRMT112, PRDX1, TUBB4B, MCMBP, PBDC1, CSK, SEC23A, SEPHS2, SELENOH, RPAP1, NCAPH, UPF1, GIMAP7, ASMTL, BRAT1, HPS6, PPM1G, RBBP4, ABHD16A, INTS14, ENO1, FMNL1, RARS1, KRT78, XPO1, PRORP, PGAM2, PSME3, CRKL, GSTO1, RNF214, HAT1, USP5, PIK3CD, DSC1, TGM1, TRAF1, STAT5A, TXN, TMOD3, UBA6, NAP1L1, PASK, RPL10, ANXA11, PLEC, PRDX2, BLOC1S3, SH3GLB2, PEPD, DIAPH1, REEP5, UCHL5, LSP1, UQCRC2, PRKCQ, ZC3HAV1, STAT5B, RAC2, ALG1, HADHA, PRKDC, H2AC25, CPPED1, MTO1, DHX9, ADAR, ACO1, HLA-A, RPL11, AAAS, NUP107, GNA13, RNF40, RPA1, AFG2B, HRNR, HNRNPK, NOP56, WARS1, NFKB2, TRADD, LARS1, STK10, AIMP2
Column: NIHMS778059-supplement-supp_tables.xlsx-7_30uM_Tcell_insitu-symbol
Caption: examples of cysteines that were preferentially liganded by the latter fragments (Fig. 1d and **Supplementary Table 1**)

Genes (832): ATP1A1, S100A8, ELP3, IMPDH1, IMPDH2, TRADD, RASSF2, TRAP1, CD74, RPN1, MYL6, EEF1A1, OLA1, RECQL, H2BC12L, WDR6, PFAS, HSPD1, RPL21, SMC2, LRRC59, THOC6, RAC1, ALDOC, RNF213, CTPS1, USP5, PCNA, SERPINB1, ARPC1B, KIF2C, IL16, GSDME, SLC3A2, DNPEP, CMAS, ACTA1, PDP1, DHX15, ZC3HAV1, ANXA6, GSTK1, MSN, KRT3, SEC16A, UCHL5, RPS25, STAT1, ISG20, PRMT2IP, APEX1, PDS5A, DYNLL2, AP1G1, CBR1, NCAPG, DOCK10, PRPS1, CLTC, PCBP3, PSD4, PHGDH, RPS24, DENND2D, PMPCB, PC, ALDH9A1, MCCC1, DDX5, GCLM, NUP50, PPIB, PRDX1, ATP6V1A, SNRPD1, FDFT1, GGCT, RAC2, EIF4A3, H1-4, RPS5, HNRNPLL, ADSL, YWHAQ, USP48, PPM1G, PGLS, DNAJC7, NUP155, APOBEC3C, PABPC4, HSP90AB1, DDB1, GTF3C5, HSP90B1, RPL13, KRT6A, SELENOT, RETSAT, IRAK1, RPAP1, HMOX2, PRPS1L1, ECM1, NME2, HSPA8, YWHAZ, NSUN2, TFRC, ABHD16A, RPL15, PSMD6, CPNE1, DDX24, NUP107, CAPZB, PSMC2, RNPEP, PPP2R2D, COPG1, DHX9, DFFA, MYH9, NCAPD2, HSPA1L, RNF40, FCHO1, PSME1, NIBAN2, GSTO1, MTHFD1, NT5DC1, ILK, MAGED2, SCP2, AAAS, CYFIP1, SFPQ, VIM, RPL7A, DCTN4, MAP4K1, SFXN1, ESD, MDH2, EIF6, HNRNPR, REEP5, HSPA1B, DDB2, STAT6, EPRS1, MDH1, PPP1CC, PPIP5K2, LRRC40, GIMAP5, MTCH2, UBE2L6, RHOA, C18orf32, LPXN, PRDX3, CDS2, MMS19, BDH1, ANXA1, CCAR2, DDX3X, RPS17, RAB5C, NAMPT, EIF5AL1, KRT13, NARF, VPS51, TUBB3, TRIP13, FLII, PTGES2, ADD1, H3C12, PPP2R1A, UBAP2, SQSTM1, LGALS7B, ARHGAP9, PLPBP, NAP1L4, TCAF2, DSP, HLA-A, SF1, GATD3, KPNB1, MCM7, MCCC2, DOCK8, DYNLL1, HDHD5, IPO5, PDIA3, RPS16, GLOD4, CAMK4, FASN, P4HB, GNB1, GBP3, MTMR3, CYTIP, CYFIP2, HSP90AA1, DDX18, THEM6, CTU1, NRBP1, SEPTIN1, JAK1, TAP2, RPA1, TES, PSMF1, PLEC, TRIM25, RPS2, HFE, MASTL, HNRNPM, TUBB8, WDR1, NOP56, CDC37, TRAF1, GPI, ELMO1, ACTB, KCTD3, LGALS3, SORD, CAPZA1, PREP, SPTLC1, STIP1, LARP1, PARP15, HDAC2, PRKDC, RCSD1, UBA7, XPO1, MGMT, POLR2B, PGK1, NUP54, RPL26, HADHA, KIF2A, THEMIS, AHCY, ACTBL2, CTU2, PLEKHA2, POP1, MCTS1, USP7, LGALS1, HNRNPU, NOL9, FBL, RPL18, CAPNS1, TELO2, PSMG1, TUBA8, ZC3H12D, GNAS, DDX39B, TUBB2B, PTPN7, POLD1, OTUB1, RPL7, FMNL1, DYNC1LI1, CIP2A, ACAT1, PEF1, ANXA11, AK2, NNT, TXNRD1, LSP1, NEK9, ERO1A, DNM2, MTMR1, CCT2, NCAPH, RACK1, S100A7A, KRT9, KRT4, ANKRD44, CASP10, YWHAE, GCN1, H2AC20, HPS6, FAM120A, UBE2O, TRIM28, NUDCD1, IARS1, PA2G4, RPLP1, UBR5, PSMD2, PIK3CD, EIF5A2, RPS8, EIF3B, ALDH16A1, RAB27A, GEMIN4, CAD, PRORP, ASMTL, HELLS, RTN4, ADAR, ACACA, MTAP, CPSF7, SCCPDH, CASP8, RPL12, AHNAK, BAG5, TAPBP, TMX1, SERPINB3, DDX17, ESYT1, RPL19, SATB1, STRN, EIF2S3, IPO4, HLA-B, FOXK1, PHF5A, CYP51A1, TUBA1A, MLKL, HCFC1, RTN3, PFKL, ELP2, RPSA2, TUBB, GNB2, CDKAL1, PSMA7, HPGD, CYLD, PRDX4, FARSB, HSPB1, PSMB10, CPT1A, H1-3, CCT8, KRT78, UBA6, RUNX3, NONO, RFTN1, KRT16, COG1, PASK, GART, PRKCQ, SHKBP1, OGT, ENDOD1, HRNR, CYB5B, LRRFIP1, ELAVL1, HNRNPA2B1, PSMB2, VDAC2, TCERG1, ACLY, CASP3, PSMD14, VCP, PGAM2, AZGP1, PLSCR3, ARNT, S100A9, CPSF6, RPS9, PPP1CB, RNH1, RAB7A, ANXA2, HSPH1, SLC25A6, PGP, ZCCHC8, HAUS3, SERPINB9, GIMAP7, ACTR2, PFKP, HNRNPC, PRXL2B, FKBP8, AKT1, RBBP4, RARS1, NBEAL2, RPS7, MYO1G, ATAD3B, DOCK11, KRT17, PATL1, PNPLA6, ESYT2, GMPS, ASNS, IREB2, PPIP5K1, TNPO2, RPS23, STAT5B, MACROH2A1, LDHB, ECHDC1, PRRC2C, FPGS, CD4, DSC1, EIF4A2, NUDT16L1, PCCA, CAP1, SELENOH, SF3B3, ALG1, ALDH18A1, GSPT1, CEPT1, MCM6, STAT3, TYMP, LIME1, ATIC, IRF4, PSME3, VDR, SMG9, RPS27A, PKM, H3-3B, ACTN4, RPL23, GPX4, ZAP70, MTA2, THEMIS2, DNM1L, TUBB1, GFUS, SARAF, STAT5A, S100A7, DCXR, EEF1D, GDI2, TKT, HSPA5, SEPHS2, SQOR, CKB, HGH1, RPL14, KEAP1, PYCR2, SERPINB12, TUBA4A, ACOT8, LDHA, RRM1, NIT1, HK2, RPL17, PCMT1, PSMA1, HBA2, RAP1B, CSTF2T, UBC, ATP6V1H, PPCDC, LYZ, PIN1, LIX1L, SAMHD1, PCBP2, PPP1CA, BAX, DPYSL2, KRT5, GPX1, SARS2, NUBP2, ARG1, MCM5, ARHGEF6, PSMB8, OGA, RPL10, ACTN1, WARS1, NIBAN1, JAK3, TAGLN2, FLG2, RPL5, ILF3, EIF3F, MAT2A, NUDC, SLC25A5, PBDC1, PSME2, MSH2, LIG1, TUBB4B, HAT1, CSE1L, RPS12, CCT3, TLN1, DOK1, HDAC7, TXNDC15, H2AC25, FERMT3, INTS14, SUN2, XPOT, HCLS1, DFFB, RAB5B, HLA-C, CASP2, KRT15, GNAI2, GRK2, DSG1, BRAT1, S100A4, NASP, GBP2, CD38, KRT14, RPUSD2, SHC1, TRIM22, CPNE3, DARS1, RNF214, CARMIL2, NOP58, LAS1L, ACADVL, PRMT1, STAMBPL1, TPI1, PFN1, ARPC4, DNAJA1, PLCG1, TRAF3IP3, PTBP1, GSDMD, FXR1, SLC27A2, RAC3, H1-2, PAICS, ELAC2, BLVRA, MRPL10, PARP4, CCT6A, SLC25A3, GSTCD, CA5B, ISG15, RPS6KA3, TIGAR, UBAP1, PTPN1, HADHB, EEF2, PPP6C, MALT1, LRRC8A, ARHGAP25, NAP1L1, AURKB, KHSRP, SF3B1, HUWE1, NPM1, ACAA1, COTL1, CLIC1, LCK, RRM2, MCM3, PRDX2, ARPC2, RPL11, HNRNPH1, DBNL, DDX50, STK10, PITRM1, GSTP1, H4C16, RPL6, RPL13A, GNPAT, UBA1, ATP5F1B, USP4, RCC2, MTO1, HDAC1, RPS14, ACO1, CCT4, EVL, PPA1, APOL3, GBP1, RUSF1, VPS18, RPS4X, AIP, ENO1, EFTUD2, SLC25A4, PEX11B, CORO1A, NFATC2, IAH1, MCM4, STING1, UNC13D, PPIA, MAP4, GLO1, JUP, CTSD, PPP2R2A, TMPO, SEC23A, SEC24C, KRT77, KRT79, GAPDH, PNPLA2, PDIA6, LCP1, CCT7, ACAT2, FABP5, ACTR3, NCEH1, PGD, RPS18, PRAF2, ATP5F1A, GBP5, SLFN5, TAP1, MATR3, WDR43, ATXN10, NCKAP1L, RPS6KA1, TWF2, HNRNPF, RUFY1, VDAC3, EIF4A1, TMOD3, CNN2, OGFR, CST1, ANP32B, NUP93, ADSS2, CELF2, ALKBH5, TCP1, MRPL37, STK4, CDK6, GLS, HNRNPL, DGKA, RASAL3, ACAA2, RPL3, NCAPG2, PRIM2, VASP, PARP10, FN3KRP, IDE, CSTB, SHMT2, PDE3B, PDCD6IP, TBC1D10C, CAND1, ATG4B, PSMB1, KRT1, KRT2, PPAT, ATP2A2, RPL24, TK1, NPEPPS, MRPL39, TOLLIP, CORO7, EIF3L, PEPD, ALB, HNRNPK, PGAM1, RBBP7, PMPCA, DCK, UBA52, TRMT112, SYNCRIP, RPL4, HSPA4, APRT, NUCLEOLIN, SEPTIN6, PSMD3, MTMR12, SELENOO, RPS3A, SNX6, TNPO1, FTSJ1, COMT, HMGCS1, RBM4, UQCRC2, KRT10, ARHGAP30, CLN6, RPLP0, RPS3, CRKL, AARS1, SNX8, XRCC5, ALDOA, MCMBP, HSD17B10, UBASH3A, PTPRC, SERPINB4, PTPN11, KRT26, FOXRED1, ALAD, MICAL1, CHEK1, HNRNPD, TXNDC12, FTO, POLD2, NDUFS1, ACOT7, PDPK1, INPP5D, NFKB2, USP11, HK1, PCBP1, CPPED1, PRXL2A, FLNA, CARM1, H2BC21, RAN, PABPC1, NFKB1, CSK, COMTD1, PPP6R1, CCT5, G6PD, COPS4, HNRNPUL2, MED15, HPRT1, EEF1G, RPL37A, SND1, TYMS, PDCD4, IBA57, SNW1
Column: NIHMS778059-supplement-supp_tables.xlsx-63-R_7_5uM_Tcell_insitu-symbol
Caption: examples of cysteines that were preferentially liganded by the latter fragments (Fig. 1d and **Supplementary Table 1**)

Genes (9): CASP8, TGM2, XPO1, MAP2K7, BTK, CASP5, ERCC3, ALDH2, CTSZ
Column: nihms778059.nxml--1a
Caption: predicted ligandable cysteine matched the liganded cysteine determined by isoTOP-ABPP (Fig. 3b, c and **Extended Data Table 2**)  Reactive docking results for liganded cysteines. Shows the most ligandable cysteine predicted by reactive docking. Match indicates whether the top cysteine by docking matches that identified by isoTOP-ABPP. Heat sensitive column indicates whether the top cysteine identified by covalent docking is sensitive to heat denaturation. ND- not detectedAldh2BTKCASP8CCNB1CDKN3CLIC4DTYMKIDH1IMPDH2GLRX5GST01NME3PKMSRCTIGARTXNDCUGDHUPP1XP01CDK5EDC3NR2F2PDCD6IPPRMT1UBE2SFNBP1HAT1MAPK9STAT1

Genes (26): IMPDH2, CLIC4, FNBP1, CDKN3, PKM, UBE2S, NME3, DTYMK, MAPK9, GLRX5, NR2F2, EDC3, STAT1, BTK, CDK5, PDCD6IP, PRMT1, TMX1, UPP1, CASP8, SRC, HAT1, TIGAR, IDH1, UGDH, CCNB1
Column: nihms778059.nxml--Protein

Paper: PMC4919207 (part 4 of 4)
